Paper: PMC5772045
Gene lists read by software from the paper's tables and supplementary files (Rummagene). Names were converted to human gene symbols, whatever the organism studied; row order is not kept.

Column: 41598_2018_19259_MOESM2_ESM.xlsx-480-Gene_Symbol
Caption: regulated by miR-SX4, 77 genes were upregulated and 227 genes were downregulated (Supplementary Table **T1**)  Supplementary Table T1
Genes (367): ABCA5, ABCC5, ACACB, ACTBL2, ADAM19, AGAP5, AGPAT1, ANAPC15, ANKRD10, ANKRD13B, ANKRD20A1, ANKRD36, ANKRD36B, ANP32B, AOPEP, AP1M1, APEX2, ARHGAP1, ARHGDIA, ARID3B, ARRDC3, ARSB, ATXN7L3B, B4GALT1, BABAM1, BAG3, BBS4, BCAT1, BCL7A, BMP2, BMP6, BTBD2, C19orf18, C1R, CABLES1, CAPNS1, CAPRIN2, CARF, CCDC30, CCDC86, CCL2, CCNA2, CCNF, CDC25B, CDIP1, CDK6, CDKN2B, CEL, CENPQ, CEP19, CFAP70, CFI, CHMP2A, CIZ1, COL4A1, COPS7A, COX6B1, CPA4, CPNE2, CROT, CSRP1, CTNS, CTSK, CTSO, CXCL16, DACT1, DARS2, DCDC1, DGKZ, DHRS11, DHRS2, DHRS3, DMAC2, DNAH17, DNAI3, DNPH1, DPAGT1, DPH1, DUSP14, ECH1, EDA2R, EDEM2, EFHC1, EFNB2, EHD2, EHD3, EHD4, EIF4G1, ELK1, ELOVL2, EMILIN2, EML6, ENPP5, EPHA5, ERAL1, ESRP2, ETV5, EXD2, EZH1, F2RL1, FAM171A1, FAM227A, FAM241A, FASN, FAXDC2, FGD1, FIGNL1, FLT1, FOXM1, FREM2, FSCN1, GADD45A, GEMIN7, GJA1, GNG12, GPR137C, GPS1, GRINA, GRPR, GRWD1, GTF2IRD2, GTF3A, GXYLT2, H1-0, H1-1, H1-10, H1-2, H1-4, H2AC13, H2AC20, H2AC21, H2AC4, H2AC6, H2AC8, H2BC13, H2BC14, H2BC21, H3C11, H3C13, H3C2, H4C11, H4C4, HAX1, HDGFL3, HIPK2, HLA-DOB, HLA-DRB1, HLA-DRB5, HNF1B, HOXA1, HS3ST3A1, HS3ST3B1, HSPA1A, HSPA1B, HSPBP1, IGIP, IMPA1, IMPDH1, INSIG1, IPO4, IRAK1, IRS4, ISG20L2, ITGA5, ITPK1, JUNB, KATNB1, KCTD12, KIAA0930, KIAA1191, KIAA2013, KIF1C, KIF20A, KLHL15, LARS2, LASP1, LDOC1, LGALS3BP, LIG3, LOX, LRP10, LRRIQ1, LYPD1, MAF1, MAGED1, MANEAL, MAP2K6, MAP3K12, MARVELD1, MDH1B, MEN1, MEOX2, MGAT2, MICALL1, MIEN1, MMD, MMP2, MSH5, MSI1, MSN, MT1X, MT2A, MTMR9, MTSS2, MXRA5, MYBBP1A, MYBL2, MYC, MYO1C, NACC1, NCS1, NDST1, NECTIN2, NEFH, NEFM, NEK10, NF2, NFIC, NLE1, NOTCH2, NR1H2, NR2C2AP, NR2F6, NR4A2, NUDT11, OGFR, PABPC4, PAPOLB, PARL, PCBD1, PCDH9, PCNX3, PFAS, PGAM1, PGAM5, PGBD5, PHB2, PLPBP, PNPO, POLN, POLR1G, POLR2C, POLR2I, PPP6R1, PRAF2, PRCC, PRDX6, PSMC4, PTPRS, R3HDM4, RAB1B, RAB5B, RAD23A, RAPGEF1, RASA4, RASA4B, RASL10B, RAVER1, RNF2, ROR1, RWDD1, SACK1D, SAMD4B, SCML1, SCN1B, SCN2A, SCN8A, SCPEP1, SEC24C, SEC31A, SELENON, SERPINB9, SERPINE1, SERPINI1, SGPL1, SGSH, SH3D19, SH3RF1, SHISA2, SLC16A13, SLC1A5, SLC25A23, SLC25A39, SLC29A2, SLC2A1, SLC2A12, SLC35A4, SLC35F1, SLC35F6, SLC38A7, SLC45A3, SLC4A8, SLC7A1, SLC7A5, SLCO2A1, SLCO5A1, SMAD6, SMAGP, SMG7, SMPX, SMYD5, SNTB1, SORL1, SOX3, SPATA18, SPR, SPTBN2, SRM, SRSF8, SSBP4, STOM, SUSD5, TAS2R4, TBC1D13, TBC1D16, TBC1D32, TCOF1, TGFBR1, TGFBR2, TIMM17B, TLR4, TMEM115, TMEM127, TMEM14A, TMEM255A, TMOD1, TMSB10, TMSB15A, TOMM34, TPH1, TRAF7, TRIB2, TRIM66, TTLL1, TTLL4, UBL4A, UBQLN4, UCKL1, UGDH, UPK3BL1, VAC14, VAMP8, VARS1, VEGFC, VN1R1, WDR3, WWP2, XPC, XRCC1, YARS1, ZBTB20, ZBTB37, ZC3H12B, ZC3H7B, ZNF10, ZNF250, ZNF329, ZNF417, ZNF493, ZNF528, ZNF554, ZNF587, ZNF680, ZNF682, ZNF814, ZNF83, ZYX

Column: 41598_2018_Article_19259.nxml--Name
Caption: and growth. According to the Human transcription factor database (ATFDB 2.0. http://www.bioguo.org/AnimalTFDB/index.php) which contains **1**  Human Transcription factors regulated by miR-SX4 in HEK293 cellsZNF329ZNF682ZNF814ZNF417ZNF680ZNF83ZNF587ZNF528ETV5NR4A2
Genes (10): ARID3B, FOXM1, HNF1B, HOXA1, MEOX2, MYC, NFIC, NR1H2, NR2F6, SOX3

Column: 41598_2018_Article_19259.nxml--Name_1
Genes (10): ETV5, NR4A2, ZNF329, ZNF417, ZNF528, ZNF587, ZNF680, ZNF682, ZNF814, ZNF83

Column: 41598_2018_19259_MOESM3_ESM.xlsx-Sheet1-SX4_Gene_Symbol
Caption: miR-SX4 and its potential target based on the target prediction database (TargetScan32–35) (Supplementary Table **T2**)  Supplementary Table T2
Genes (1233): AAK1, ABCD1, ABHD5, ABL1, ABLIM2, ABTB2, ACACB, ACADS, ACAN, ACAP3, ACOT11, ACSS1, ADAM11, ADAM19, ADAMTS10, ADAMTS15, ADAMTSL1, ADARB1, ADCY1, ADCYAP1R1, ADD2, ADGRB1, ADGRG5, ADGRL1, ADHFE1, ADORA1, ADRA2B, AFAP1, AGAP3, AGFG2, AGK, AGO1, AGO2, AGTRAP, AHCYL2, AIFM3, AKAP13, AKIRIN2, AKNA, ALAS1, ALKBH5, ALPL, ALS2CL, ALX3, ALX4, AMIGO1, AMIGO3, AMMECR1, AMOTL2, ANGEL1, ANKRD13D, ANKRD33B, ANKRD52, ANKRD54, ANKRD6, ANP32B, ANTXR1, AP1B1, AP2A2, APBA1, APBB1, APLN, APLP2, APOA5, ARAP3, ARC, AREL1, ARFIP2, ARHGAP25, ARHGAP26, ARHGAP32, ARHGAP33, ARHGAP35, ARHGEF11, ARHGEF17, ARHGEF18, ARHGEF26, ARHGEF7, ARHGEF9, ARID3B, ARK2C, ARL4C, ARL8A, ARMC5, ARNT2, ARRB1, ASAP2, ASB1, ASIC1, ASIC2, ASPNAT, ATF6B, ATG13, ATG7, ATN1, ATOH8, ATP11C, ATP1A3, ATP2A3, ATP6V0A1, ATP8B2, ATRN, ATXN1, ATXN1L, ATXN7L2, ATXN7L3, ATXN7L3B, AUTS2, B3GAT3, B3GNT7, B3GNT9, B4GALT1, B4GALT2, BACH2, BAHCC1, BAHD1, BAIAP2, BAIAP3, BARHL1, BAZ2A, BBC3, BBS1, BCL2, BCL2L1, BCL3, BCL7A, BCR, BDKRB2, BEAN1, BEND3, BEST3, BICDL2, BICRAL, BLTP3A, BMF, BMP1, BMPR1B, BPIFA3, BPIFC, BRD4, BRPF3, BSN, BTBD2, BTF3L4, BTG2, BTRC, C1QTNF1, C1QTNF6, C1RL, C2CD2L, C2CD4C, CAB39L, CABP1, CACFD1, CACNA1I, CACNG2, CADM2, CADM3, CALCR, CALM3, CALR, CAMK1G, CAMK2A, CAMK2B, CAMK2N2, CAMTA1, CANT1, CAPN11, CAPN5, CAPNS1, CARNS1, CASK, CBFA2T3, CBX2, CBX6, CBX7, CC2D1A, CCBE1, CCDC102A, CCDC120, CCDC25, CCDC97, CCN4, CCND1, CCND3, CD276, CD300E, CD320, CD34, CDC42BPB, CDC42BPG, CDK10, CDK16, CDK5, CDR2L, CDS2, CELF5, CELF6, CELSR2, CEMIP, CEND1, CERS2, CERS3, CHAC1, CHD3, CHD5, CHML, CHRM1, CHST15, CHTF8, CLCN7, CLDN19, CLDN2, CLDN9, CLEC16A, CLEC1A, CLEC2L, CLIP2, CLIP3, CNIH2, CNNM2, CNNM4, CNOT12, CNOT3, CNPY2, CNTFR, CNTN2, CNTNAP1, COL4A4, COL5A1, COL5A3, COL8A2, COL9A1, COL9A2, COQ8B, CORO1C, COX10, COXFA4L2, CPLX2, CPNE2, CPNE3, CPXM2, CREB3L1, CRTC1, CRTC3, CRYBB2, CSNK1G1, CSRNP1, CSRNP2, CST6, CTDSPL, CTIF, CTNNBIP1, CTSA, CUX1, CXCL12, CXCR5, CYB561, CYB5R5, CYFIP2, CYRIA, DAAM2, DAGLA, DBNDD1, DCAF8, DCAKD, DES, DEXI, DGKB, DHDDS, DHODH, DHRS3, DHX38, DIDO1, DIO3, DIPK1A, DIS3L2, DKK3, DLGAP1, DLGAP3, DLGAP4, DLK1, DLX2, DLX4, DMBX1, DMWD, DNAJB2, DNAJC14, DNAJC16, DNMT3A, DNMT3B, DOCK5, DOK1, DOK4, DOK7, DPH3, DPP4, DPYSL5, DRG2, DST, DSTYK, DTX1, DUS1L, DUSP7, DUSP8, DVL3, E2F3, ECE1, ECE2, EDA, EDEM1, EEF1A2, EEIG1, EFHD2, EFNA4, EFNA5, EFNB1, EFR3B, EGFR, EHD1, EIF4A1, ELF4, ELFN2, ELMO2, ELN, ELOA, EMID1, EMP1, EMP2, EN2, ENC1, ENG, ENTPD1, ENTREP2, ENY2, EPHA8, EPHB3, EPHB4, EPN2, EPS8L2, ERF, ERI3, ERLIN1, ESS2, ETS1, EXD2, EXTL1, EXTL3, EZH1, FA2H, FAIM2, FAM107A, FAM117A, FAM120C, FAM131B, FAM131C, FAM167A, FAM168A, FAM20A, FAM222A, FAM222B, FAM234A, FAM53B, FAM53C, FAM78A, FASN, FAT2, FAT3, FAXC, FBRS, FBRSL1, FBXL16, FBXL19, FBXO10, FBXO41, FBXO46, FCRL5, FDX2, FEV, FGF1, FGF17, FGFR3, FHDC1, FIGNL2, FKBP8, FNBP1, FOSL2, FOXC1, FOXI1, FOXJ1, FOXK1, FOXO4, FOXP4, FOXRED1, FREM2, FRS3, FSTL3, FURIN, FXR2, FXYD6, FYCO1, GABARAPL1, GABPB1, GADD45G, GAL3ST3, GALNT1, GALNT10, GALNT11, GALNT14, GALNT16, GALNT2, GATA2, GATA4, GATAD2A, GDAP2, GDNF, GFAP, GFRA3, GGT7, GID4, GJA5, GJB4, GLIS2, GNAO1, GNG12, GNS, GORASP1, GPAT4, GPC1, GPD1, GPR137, GPR146, GPR153, GPR179, GPR3, GPSM1, GREM2, GRIK3, GRIK5, GRIN1, GRINA, GRK2, GRK6, GSK3B, GSPT1, GTPBP1, H1-0, HAND2, HAPLN4, HCAR1, HDAC1, HDAC11, HDAC3, HEPACAM, HES2, HEXA, HEYL, HIC1, HIC2, HIF1AN, HINFP, HIP1, HIP1R, HIPK1, HMG20A, HMGN2, HNF1A, HOXA11, HOXB5, HOXB9, HOXC6, HPCA, HR, HRH3, HSPB7, HSPBP1, HYAL2, HYCC2, HYOU1, ICMT, IFFO2, IFNGR2, IFNLR1, IGF1R, IGF2, IGF2BP1, IGF2BP2, IGFBP3, IGFBP5, IGSF3, IKBKE, IKZF4, IL16, IL17RA, IL17RD, IL2RA, IMPDH1, INO80D, INPP5K, INPPL1, IPCEF1, IPO9, IQCE, IQSEC3, IREB2, ITGA10, ITGA4, ITGA5, ITM2C, ITPR3, ITPRIP, IZUMO4, JADE2, JAG1, JPH2, JPH4, JRK, KANSL3, KBTBD2, KCNA1, KCNA6, KCNAB1, KCNC1, KCNC3, KCNE4, KCNH1, KCNJ5, KCNJ9, KCNK5, KCNMA1, KCNN1, KCNS2, KCTD15, KDM3B, KDM5C, KDM6B, KDR, KHDRBS1, KHSRP, KIF1A, KIF1B, KIF26B, KIF3B, KIRREL1, KLC1, KLF13, KLF14, KLF16, KLF9, KLHDC7A, KLHDC8B, KLHL25, KLHL42, KMT2A, KMT2B, KMT2D, KPNA6, KPRP, KREMEN1, KRT84, KSR2, KY, LAMC3, LASP1, LBH, LDB1, LDLRAP1, LEP, LGALS3BP, LGALSL, LHFPL2, LHFPL4, LIF, LIMK1, LIMK2, LIMS2, LIN52, LMOD1, LMTK2, LOXL3, LPCAT2, LPIN3, LRRC15, LRRC20, LRRC32, LRRC56, LRRC8A, LRRN4CL, LTF, LTK, LY6D, LZTS3, MAD2L2, MAFF, MAFK, MAG, MAGI1, MAML3, MAN1B1, MAN2B2, MAP2K7, MAP3K10, MAP3K11, MAP3K14, MAP6, MAPK8IP2, MAPKAPK2, MAPT, MARK2, MARVELD1, MAST3, MBD6, MBP, MBTD1, MDGA1, MDGA2, MECP2, MEX3A, MFRP, MGAT5B, MIDN, MIEF2, MIGA2, MINDY4, MINK1, MITF, MLX, MMP14, MMP24, MMP28, MNT, MRAS, MRPS9, MRTFA, MSN, MTA2, MTCL2, MTF1, MTOR, MTSS2, MTX3, MYBPH, MYCL, MYD88, MYH14, MYLK2, MYO18A, MYO1E, MYOCD, MYRF, N4BP1, NAB2, NACC1, NAGS, NAT10, NATD1, NAV1, NCALD, NCAM1, NCDN, NCMAP, NCOA1, NCOA5, NCS1, NDEL1, NDRG4, NDST1, NDST2, NECAP1, NECTIN1, NEDD8, NEFH, NEURL1B, NF1, NF2, NFAM1, NFATC4, NFIA, NFIX, NFYC, NGFR, NHLH1, NIBAN2, NINJ2, NIPAL3, NLGN2, NLRC5, NOL4L, NOTCH1, NPAS2, NPTX1, NPTXR, NRARP, NRAS, NRF1, NSD1, NSD2, NTN1, NTRK2, NTSR1, NUBP2, NUMA1, NUMBL, NUP153, NWD1, NXF1, NYNRIN, NYX, OAZ2, OPN4, OSBP2, OSBPL7, OSR2, OST4, OTX1, OXSR1, P2RY2, PA2G4, PABIR1, PACS2, PACSIN1, PACSIN2, PAK4, PALM, PALM2AKAP2, PAPPA, PARP1, PARP6, PAX1, PAX7, PBX1, PCBP4, PCDHGA1, PCDHGA10, PCDHGA11, PCDHGA12, PCDHGA2, PCDHGA3, PCDHGA4, PCDHGA5, PCDHGA6, PCDHGA7, PCDHGA8, PCDHGA9, PCDHGB1, PCDHGB2, PCDHGB4, PCDHGB5, PCDHGB6, PCDHGB7, PCDHGC3, PCDHGC4, PCDHGC5, PCLO, PCSK7, PDPK1, PDXK, PEG3, PELI3, PHACTR2, PHC2, PHETA1, PHF2, PHF8, PHKG2, PI4KB, PIK3R1, PIN1, PIP4K2B, PIP5K1C, PITPNM2, PITPNM3, PITX1, PKIG, PKP1, PLA2G12A, PLA2G15, PLA2G5, PLAGL2, PLCB2, PLD2, PLEKHA6, PLEKHB1, PLEKHG4, PLEKHO2, PLK3, PLPP7, PLXDC2, PLXNA1, PLXNA4, PLXNB2, PMEPA1, PML, PNMA3, PNMA5, PNMA8B, PODXL, POLR1A, POMT2, POU6F1, PPARGC1A, PPFIA4, PPM1H, PPM1L, PPP1R12C, PPP1R16B, PPP1R17, PPP1R1B, PPP1R9B, PPP2R1A, PPP2R2C, PPP3R2, PPP5C, PPP6R3, PRADC1, PRCC, PRICKLE2, PRIMA1, PRKACA, PRKCA, PRKCB, PRKCE, PRKN, PRR14L, PRR15L, PRRC2B, PRUNE2, PSCA, PSENEN, PSKH1, PSMC4, PTBP3, PTGIR, PTPA, PTPN6, PTPRE, PTPRS, PTPRT, PWP2, QSER1, R3HDM4, RAB11B, RAB11FIP3, RAB15, RAB34, RAB43, RAB5B, RABL6, RAC3, RAD9A, RALY, RAP1GAP, RAP1GAP2, RAPGEF3, RASSF4, RASSF5, RAVER1, RBBP5, RBFOX1, RBFOX3, RBM14, RBM33, RBP1, RBP3, RBSN, RCAN2, RCN3, RCOR1, REM2, RGMA, RGR, RGS3, RGS6, RGS9BP, RHBDF2, RHBDL1, RHBDL3, RHOC, RIN3, RITA1, RND1, RNF111, RNF121, RNF170, RNF187, RNF222, RNF224, RNF40, RNF44, RNGTT, RNPEPL1, RPP14, RPS6KA1, RPUSD1, RRAS, RRP1B, RRP36, RRP7A, RTF1, RTKN2, RTL6, RTN3, RUNDC3A, RUNX1T1, RUNX3, RXRA, S100B, SALL2, SAMD14, SAMD4B, SAP30BP, SASH1, SBK1, SCARA3, SCARF2, SCMH1, SCN2B, SCN4B, SCRT1, SCRT2, SCUBE1, SCUBE2, SDC3, SDK1, SEC14L2, SEC14L4, SEC14L5, SEC24C, SEC31B, SEC61A1, SEC63, SELENON, SEMA3G, SEMA7A, SESN1, SETD7, SEZ6, SEZ6L2, SF3B3, SFMBT2, SFXN3, SFXN5, SH2B1, SH3BP2, SH3GL2, SH3GLB2, SH3PXD2A, SH3PXD2B, SH3RF1, SH3RF3, SHANK1, SHANK2, SHISA4, SHISA6, SHISA7, SIDT1, SIGMAR1, SIKE1, SIPA1L3, SIRAL1, SIRPA, SIX1, SLC12A4, SLC12A5, SLC12A6, SLC16A2, SLC17A9, SLC22A23, SLC23A2, SLC24A1, SLC24A2, SLC25A10, SLC25A22, SLC25A23, SLC25A42, SLC26A9, SLC27A1, SLC29A2, SLC29A4, SLC30A2, SLC35F6, SLC36A1, SLC38A12, SLC39A13, SLC43A2, SLC4A1, SLC5A6, SLC6A17, SLC6A6, SLC6A7, SLC7A1, SLC7A2, SLC8A1, SLC8A2, SLC8A3, SLC9A1, SMARCAD1, SMG5, SMG6, SMIM12, SMIM3, SMPD1, SMPD3, SMTNL2, SMURF1, SNPH, SNX13, SNX22, SNX27, SOCS7, SORBS3, SORT1, SOS1, SOX10, SOX6, SP5, SP7, SPATA2L, SPDEF, SPECC1L, SPHK2, SPMIP8, SPNS2, SPOCK1, SPOCK2, SPON1, SPRED1, SPRN, SPRY4, SPTB, SPTBN4, SPTLC2, SRCIN1, SRF, SRGAP1, SRGAP2, SRL, SRRM3, SRRM4, SSTR5, ST3GAL1, ST3GAL3, ST3GAL4, ST3GAL5, ST6GALNAC6, ST8SIA2, ST8SIA4, STAC, STAC2, STAT2, STAT5B, STC1, STIM2, STK10, STK32B, STK35, STK36, STK4, STK40, STN1, STRN4, STX1A, STXBP4, SULF1, SUMO3, SUN2, SUSD5, SVOP, SYNE1, SYNE2, SYNGR1, SYNM, SYNPO2L, SYP, SYPL2, SYT2, SYT5, SYT6, SYT7, SYT9, SYVN1, SZRD1, SZT2, TAC4, TACC1, TAFA5, TAL2, TANC2, TAOK1, TAOK2, TAP2, TBC1D13, TBC1D22A, TBC1D22B, TBC1D24, TBKBP1, TBL1XR1, TBX2, TBX4, TCEANC, TCF7, TCOF1, TCTA, TEF, TENM4, TENT4A, TENT5A, TET3, TGM1, THBS3, TIA1, TIMM10B, TIMM44, TIRAP, TLN2, TLX1, TLX3, TMEM127, TMEM129, TMEM174, TMEM184B, TMEM201, TMEM222, TMEM229B, TMEM25, TMEM253, TMEM26, TMEM38A, TMEM63C, TMEM86A, TMOD1, TMOD2, TMTC3, TNFAIP2, TNK2, TNRC18, TNRC6A, TNRC6B, TNS1, TOB2, TOLLIP, TOM1L2, TPCN1, TPPP, TPPP3, TRABD2B, TRADD, TRARG1, TREM2, TRIB2, TRIM26, TRIM35, TRIM62, TRIM67, TRIP10, TRIP4, TRMT61A, TRPC4AP, TRPV4, TSC1, TSEN54, TSKU, TSPAN11, TSPAN18, TSPOAP1, TTBK1, TTLL12, TTYH2, TTYH3, TXK, UBALD2, UBE2L3, UBE2O, UBE2Q1, UBE2Z, UBE3B, UBFD1, UBOX5, UBTD1, UBTF, ULK2, UNC119B, UNC13A, UQCC1, URGCP, USF1, USH1G, USP31, USP4, VAPB, VASH1, VASP, VCF1, VDR, VEGFA, VPS37D, VWA1, WASF2, WDR33, WDR45B, WDR48, WDTC1, WIPF2, WIPI2, WNT2, WNT5A, WNT9B, WSCD2, WWP2, XIRP1, XXYLT1, XYLT2, YPEL2, YWHAG, ZBTB18, ZBTB4, ZBTB40, ZBTB5, ZBTB7A, ZC3H3, ZC3H7B, ZDHHC18, ZDHHC21, ZDHHC3, ZDHHC5, ZDHHC8, ZIC4, ZMAT3, ZMIZ1, ZMIZ2, ZMYM3, ZNF512B, ZNRF1
